Paper: PMC10908035
Gene lists read by software from the paper's tables and supplementary files (Rummagene). Names were converted to human gene symbols, whatever the organism studied; row order is not kept.

Column: 12014_2024_9474_MOESM10_ESM.docx-0-Protein
Genes (8): TLN1, P4HB, GDF15, VCL, CRP, ACAA1, TPM4, HSPB1
